Paper: PMC7656293
Source: Rummagene, which extracts columns of genes from supplementary tables. Genes are given as human symbols even where the study used another organism, and not in the table's order.

Column: NIHMS1643887-supplement-4.xlsx-Sheet1-Table_S4_Curated_necroptosis_gene_set_for_GSEA_Related_to_Figure_6
Caption: with that, we found that a necroptosis gene expression signature containing 141 necroptosis-associated genes (**Table S4**)
Genes (117): SEC23IP, RIPK1, MAPK1, ZSWIM8, ARFRP1, RAI14, INSM2, PVR, TNFRSF1A, SGF29, DMXL1, ZEB2, CAD, GLUL, YTHDC1, EPHX1, COMMD4, TRMT11, METTL3, CXCL1, PPIF, GGNBP2, BBC3, SLC1A5, ABCF1, RPL10, SLC7A11, HERC4, MACO1, PPP2CA, MEPCE, CREBL2, PELI1, HOXA3, ADO, OXSR1, TRAF1, COG3, SRCAP, CASP8, IPMK, DDX6, UBE2K, S100A7A, RPL37, N4BP1, NRBP1, ATP6AP2, SMG7, STRAP, HSPBAP1, SRSF2, USP9X, COG6, CWC15, GLUD1, MCTS1, PCBP1, ABCE1, UPF2, GPR152, CBFB, SIRT2, DEFB1, BMF, ZBP1, SLC25A4, NFKBIA, MLKL, SPATA2, EIF5B, TMEM107, PTBP1, GRID2, FADD, UFC1, TNF, SFT2D2, OGDH, COG4, RBCK1, FAS, TRPM7, BIRC2, RGP1, CSF2, CFLAR, WNK1, NUDCD2, XRN1, MED12, TLR3, ATP6AP1, BIRC3, CXCL2, BOK, CYLD, RAD23B, COG1, NMD3, TMED9, TADA1, GRB2, LSG1, VPS29, PGAM5, NXT1, MAP3K7, URB1, RAB25, DDI2, SMG8, PSMD6, TEX10, PPP6C, NFE2L1, PYGL

Column: NIHMS1643887-supplement-3.xlsx-Supplemental_Table_3_txt-Table_S3_G9a-regulated_gene_set_in_recurrent_cells_Related_to_Figure_4
Caption: and (2) were upregulated after G9a inhibition specifically in recurrent tumor cells (Figure 4C; **Table S3**)
Genes (297): TNF, SLC40A1, DDT, TNFRSF11A, CDCP1, SLC27A1, RNF152, WNT9A, SLC9D1, ADGRG3, HES6, MEGF10, TECPR1, PRRG4, GRHL2, SNX16, RHOU, CDKN2AIP, ENPP5, RAB15, PLCG2, TBC1D30, FDPS, SYNRG, CNPY4, NHERF1, TMEM71, BTBD3, RNF146, IRX3, ECHDC1, FBXO7, PLIN3, NCK2, SLC8B1, EPB41L5, PHACTR2, ERLIN2, MVD, WDR81, DUSP6, IL7, SULT2B1, ACER2, PELI1, PIP5K1B, ADARB1, SOCS2, GCA, ITGA2, BTN1A1, MRTFB, PHLDA1, MXD1, LONRF1, GLMP, TRAF4, SP140, LSS, TNS4, RABGEF1, SORL1, MTMR3, MYBL1, CA2, NABP1, ACE, STX7, CHKA, TNFAIP3, CNKSR1, COBL, SUN1, DLG1, CYSTM1, PHLDA2, SLC45A3, GPX4, PROSER2, BHLHE41, SPINT2, ZBTB7B, ARAP2, HSD17B7, KISS1R, LAMC2, SPIDR, PLK3, PICK1, CTSD, PTPN12, TGFA, DCTN4, KCNN4, NRARP, SLC35A3, SLC6A15, NEDD4L, PRDM1, TMC7, GNA14, CISH, PID1, FGF1, CSF2, SAMTOR, B3GNT3, RAB11FIP1, MCTP2, TMEM14A, AREG, SLC35F1, TFAP2C, UBE2Q1, DTNA, ZBTB38, DYRK3, CYP51A1, ATP6V1F, BLNK, SORT1, TRAFD1, SLC7A4, PLEKHA7, FUCA2, GRAMD1C, SLC25A48, LSMEM1, CD14, TIMM22, PLEKHA4, FGD6, DNAJB5, GPR137, NAA40, FAAH, LIF, WDR26, UNC13B, PHLPP1, RC3H1, STAM2, FGD4, TMEM184A, OSGIN1, SPINT1, MFSD6, FBXL20, STYK1, SLC35E3, TLR3, NUDT12, EXPH5, ALDOC, LRBA, KIF17, CLDN23, ALS2, TLE6, CTTNBP2NL, LMTK2, GDPD1, REPIN1, DLL1, EPHB4, ATP8B1, ESCO1, RUNX1, NARF, FAM167A, SDCBP, SCLY, SQSTM1, SLC4A11, MAP3K9, KLC3, CREM, CXCL2, CFLAR, SHISA4, PEX19, SRGAP1, ARHGEF3, ARHGAP27, COL18A1, TRIM7, BTC, SLC5A3, MON1B, SAMD10, ST14, RNF11, LLGL1, EPHB3, PCDH1, MPP4, TMEM128, DDIT4L, MRGPRE, VAMP1, JUNB, TEC, F11R, ZFAND2A, RPTOR, HK1, CELSR1, NEU1, PPFIBP2, TFRC, AP5Z1, TSPAN14, PAFAH1B3, STAP2, TOB1, MALT1, KBTBD2, KCNH1, MFAP3L, CD55, TFAP2A, DACT2, AMPD3, SEC11C, FRRS1, NHLRC3, PARD6B, OCIAD2, VPS37B, SLC12A9, MNT, TMEM62, GABARAP, FBXW9, OPTN, PRMT2, LRATD1, PLEKHH1, LBP, TNIP2, TTC9, SH3BP2, IL24, PSTPIP2, SLC12A6, EIF2AK3, PAPLN, LPIN3, PLET1, NAIF1, KANK1, SUSD1, RAB21, TBC1D8, GIPC2, ETV3, SKIL, DOK7, VPS26A, CLCN3, PSTPIP1, HSDL1, SEC14L2, MOCOS, RHBDF2, ESRP2, PRSS22, TMCC1, WWC1, IL23A, FERMT1, AKAP9, DDIT4, SLC52A3, MICALL1, PIKFYVE, VPS50, TNIK, HOXA5, PACSIN3, PTPRJ, CARD14, SPAG9, SHF, WFS1, PRKCZ, TMEM140, PTTG1IP, GNPDA2, TJP2, TMEM40, SOX9, KCNQ1, NDRG4, LLGL2, PEX26, CORO6
